Paper: PMC3196633
Source: Rummagene, which extracts columns of genes from supplementary tables. Genes are given as human symbols even where the study used another organism, and not in the table's order.

Column: v1.xml-Table_1-Unnamed_6
Genes (5): SNX2, SNX5, SNX6, VPS29, VPS35
